Paper: PMC13655877
Source: Rummagene, which extracts columns of genes from supplementary tables. Genes are given as human symbols even where the study used another organism, and not in the table's order.

Column: v1.xml-Table_1-Gene
Genes (5): VEGFA, UCN3, IL6, GAPDH, AQP5
